Paper: PMC9314400 (part 13 of 19)
Source: Rummagene, which extracts columns of genes from supplementary tables. Genes are given as human symbols even where the study used another organism, and not in the table's order.

Column: 41467_2022_31950_MOESM16_ESM.csv--gene
Caption: and 662 DEGs were identified in each EC subcluster (Fig. 5b and Supplementary Data **13**)  Supplementary Dataset 13
Genes (1568): A2M, AAK1, ABCA1, ABCA10, ABCA6, ABCA8, ABCA9, ABCB1, ABCC9, ABCG2, ABHD14A, ABHD6, ABI3BP, ACACB, ACE, ACKR1, ACKR4, ACTA2, ACTN4, ACTR3, ACVRL1, ADAM15, ADAM33, ADAMTS1, ADAMTS6, ADCY3, ADCY4, ADD1, ADD3, ADGRA2, ADGRF5, ADGRG6, ADGRL4, ADH1C, ADH5, ADI1, ADIPOR2, ADIRF, ADM, ADM5, ADRA2C, AEBP1, AFAP1L2, AFDN, AFF1, AGPAT1, AGRN, AHCYL1, AHNAK, AHNAK2, AIDA, AIF1L, AKAP12, AKAP13, AKR1B1, AKR1C2, ALDH1A1, ALDH1A2, ALDH2, ALKAL2, AMD1, ANG, ANGPT1, ANK1, ANK2, ANKLE2, ANKRD28, ANKRD29, ANKRD35, ANO6, ANPEP, ANTXR1, ANTXR2, ANXA2, ANXA3, ANXA4, ANXA5, ANXA6, AOPEP, AOX1, APBB2, APLP2, APOC1, APOD, APOE, APOL3, APOLD1, APP, AQP1, AR, ARHGAP10, ARHGAP17, ARHGAP20, ARHGAP21, ARHGAP24, ARHGAP29, ARHGAP4, ARHGAP6, ARHGDIB, ARHGEF12, ARHGEF15, ARHGEF2, ARHGEF40, ARL15, ARL2BP, ARL4A, ARL6IP5, ARPC5, ASAH1, ASAP1, ASS1, ATF3, ATL2, ATOSA, ATP13A3, ATP1A1, ATP1B1, ATP2A2, ATP2A3, ATP2B1, ATP5MC3, ATP8A1, ATRX, AXL, AZIN1, B2M, B3GALNT1, B3GNT2, BAG2, BAG5, BASP1, BAZ2B, BBX, BCAM, BCAR1, BCL2, BCL6, BDH2, BDP1, BEX3, BGN, BHLHE40, BHLHE41, BICC1, BIN1, BLOC1S1, BLVRB, BMP4, BMP5, BMX, BNIP3L, BOC, BPTF, BRD10, BSG, BST2, BTBD7, BTG1, BTG2, BTNL9, C11orf96, C12orf57, C12orf75, C16orf89, C17orf58, C19orf33, C1QTNF7, C1R, C1S, C1orf115, C1orf21, C1orf54, C3, C7, C8orf33, CAB39L, CALD1, CALM1, CALU, CAMK1D, CAMK2N1, CAP2, CAPG, CAPZA2, CARD16, CARHSP1, CAST, CAT, CAV1, CAVIN1, CAVIN2, CAVIN3, CBR1, CBX6, CCDC107, CCDC186, CCDC3, CCDC68, CCDC69, CCDC8, CCDC80, CCDC88C, CCL14, CCL23, CCM2L, CCN1, CCN2, CCN5, CCND1, CCND2, CCNG2, CCNI, CCNL2, CCNY, CD14, CD151, CD248, CD276, CD2AP, CD302, CD320, CD34, CD44, CD46, CD58, CD63, CD74, CD81, CD9, CD93, CD99, CDA, CDC37, CDC42, CDC42BPA, CDC42BPB, CDC42EP3, CDC42EP4, CDC50A, CDH11, CDH13, CDH5, CDIP1, CDK17, CDK2AP1, CDKN1A, CDKN2C, CEBPA, CEBPB, CEBPD, CELF2, CEMIP2, CENPC, CEP126, CEP85L, CERCAM, CFAP36, CFD, CFH, CFLAR, CGNL1, CHD3, CHPF, CHPT1, CHRDL1, CHST1, CIC, CILP, CITED4, CKB, CKS1B, CLDN10, CLDN5, CLEC14A, CLEC2B, CLEC3B, CLIC4, CLIC5, CLMN, CLMP, CLU, CMKLR1, CMTM3, CMYA5, CNDP2, CNN1, CNOT12, CNOT6L, CNTFR, CNTN1, COBLL1, COL12A1, COL14A1, COL15A1, COL16A1, COL18A1, COL1A1, COL1A2, COL21A1, COL3A1, COL4A1, COL4A2, COL5A1, COL5A2, COL5A3, COL6A1, COL6A2, COL6A3, COL8A1, COLEC12, COMP, COPZ2, COTL1, COX17, COX5A, CPAMD8, CPE, CPED1, CPNE2, CPNE8, CPQ, CPVL, CPXM2, CRABP2, CRIM1, CRIP1, CRIP2, CRISPLD2, CRK, CRLF1, CRTAC1, CRYAB, CRYBG3, CSNK1A1, CSNK1G3, CSPP1, CSRNP1, CSRP1, CST3, CSTB, CTDSPL, CTHRC1, CTNNAL1, CTNNB1, CTSB, CTSC, CTSD, CTSF, CTSH, CTSK, CTTNBP2NL, CX3CL1, CXCL12, CXCL14, CXCL2, CYB561, CYBA, CYBRD1, CYGB, CYP1B1, CYP20A1, CYP27A1, CYYR1, DAAM1, DACH1, DAP, DBI, DCLK1, DCN, DDAH2, DDIT3, DDIT4, DDR2, DDX21, DDX60L, DENND11, DENND2B, DEPP1, DEPTOR, DES, DGKE, DGLUCY, DHRS3, DIAPH2, DICER1, DIO2, DIPK1B, DIPK2B, DIXDC1, DKK3, DLL4, DLX5, DNASE1L3, DNM1, DOCK1, DOCK6, DOCK9, DPT, DPYSL2, DSE, DSP, DST, DSTN, DUSP1, DUSP23, DUSP6, DYNC1H1, DYNC1LI2, DYNLL1, DZIP1, EBF1, ECE1, ECHDC2, ECM1, ECM2, ECRG4, EDN1, EDNRA, EEA1, EEF1B2, EEF2, EEF2K, EFCAB14, EFEMP1, EFEMP2, EFHD1, EFNB2, EGFL7, EGFR, EGLN1, EGLN3, EGR1, EHD4, EIF2AK2, EIF2AK4, EIF4G2, ELANE, ELF1, ELK3, ELL2, ELMO1, ELN, EMCN, EMILIN1, EMP2, EMP3, EN1, ENAH, ENG, ENO1, ENO2, ENPP2, ENPP4, EPAS1, EPB41L2, EPHA3, EPHA4, EPHX1, EPS8, ERC1, ERLEC1, ETS1, ETS2, EXOC6B, EYA1, F10, F11R, F8, FABP4, FABP5, FAM107A, FAM110B, FAM110D, FAM114A1, FAM124B, FAM13C, FAM167B, FAM89A, FAP, FAXDC2, FBL, FBLIM1, FBLN1, FBLN2, FBLN5, FBN1, FBXO17, FEZ1, FEZ2, FGD5, FGF10, FGF18, FGF2, FGF7, FGFR1, FGL2, FHL1, FIBIN, FILIP1, FILIP1L, FKBP10, FKBP8, FKBP9, FLCN, FLII, FLNA, FLNC, FLRT2, FLYWCH2, FMNL3, FMO2, FMOD, FN1, FNBP1, FNBP1L, FNBP4, FNDC3B, FNIP2, FOS, FOSB, FOXC1, FOXC2, FOXF2, FOXN3, FRMD4A, FRMD4B, FRMD6, FRY, FRYL, FRZB, FST, FSTL1, FSTL3, FTH1, FTL, FUT8, FXYD1, FXYD5, FXYD6, FZD4, FZD6, FZD7, G0S2, GABARAP, GABARAPL1, GADD45A, GADD45B, GALNT1, GAMT, GARRE1, GAS1, GAS6, GAS7, GASK1B, GCC2, GCHFR, GDF10, GFOD1, GFRA1, GGT5, GHR, GIMAP1, GIMAP4, GIMAP7, GIMAP8, GIPC2, GJA4, GJA5, GK5, GLG1, GLIPR1, GLIPR2, GLT8D2, GLUD1, GLUL, GNAI2, GNAQ, GNAS, GNB1, GNB2, GNG11, GNPDA1, GOLGA2, GOLIM4, GOLM2, GON4L, GPC4, GPC6, GPIHBP1, GPM6A, GPM6B, GPNMB, GPRC5B, GPRC5C, GPRIN3, GPX3, GPX4, GRAMD2B, GREB1L, GSN, GSTM3, GSTM5, GUCY1A1, GUCY1B1, GUK1, GXYLT2, GYPC, H2AJ, H4C3, HACE1, HAPLN3, HBA2, HBB, HBEGF, HCFC1R1, HDLBP, HEBP1, HEBP2, HEG1, HERC2, HERPUD1, HES1, HES4, HEXIM1, HEY1, HEY2, HHEX, HIC1, HIF3A, HIGD1A, HIP1, HIP1R, HIPK2, HLA-A, HLA-B, HLA-C, HLA-DMA, HLA-DMB, HLA-DOA, HLA-DPA1, HLA-DPB1, HLA-DQA1, HLA-DQA2, HLA-DQB1, HLA-DRA, HLA-DRB1, HLA-DRB5, HLA-E, HMCN2, HMGN2, HMGN3, HNMT, HNRNPU, HOXA10, HOXA13, HOXD11, HOXD9, HPCAL1, HRCT1, HSD11B1, HSD17B12, HSD17B14, HSPA12B, HSPA2, HSPA5, HSPB1, HSPB2, HSPB6, HSPG2, HTRA1, HTRA3, HYAL2, IAH1, ICAM2, ID1, ID2, ID3, ID4, IER3, IER5L, IFI27, IFI27L2, IFI44L, IFI6, IFIT3, IFNAR1, IGF1, IGF2, IGFBP2, IGFBP3, IGFBP4, IGFBP5, IGFBP6, IL11RA, IL17D, IL17RC, IL1R1, IL32, IL3RA, IL6ST, INAFM1, INHBB, INKA1, INMT, INO80C, INPP5K, INSR, INTS6, IQCK, IQGAP1, IRF1, IRF6, IRF9, IRS1, IRS2, IRX3, ISG15, ISL1, ISLR, ISYNA1, ITGA1, ITGA10, ITGA2, ITGA3, ITGA5, ITGA6, ITGB1, ITGB5, ITGBL1, ITM2A, ITM2C, ITPR2, ITPRID2, ITSN2, JAG1, JAG2, JAM2, JAZF1, JCAD, JDP2, JUN, JUNB, KANK2, KANK3, KAZALD1, KCNE4, KCNJ12, KCNJ2, KCNN3, KCNN4, KCNT2, KCTD12, KDR, KHDRBS3, KIAA0930, KIAA1671, KIDINS220, KIF13B, KIF2A, KIT, KITLG, KLC1, KLF13, KLF2, KLF3, KLF4, KLF6, KLHL5, KMT2A, KMT2C, KNOP1, KRT10, L1CAM, LAMA2, LAMB1, LAMB2, LAMC1, LAMP1, LAP3, LAPTM4A, LAPTM5, LARP6, LBR, LCN6, LDLR, LEPR, LEPROTL1, LGALS1, LGALS3, LGALS3BP, LGALS9, LGI4, LGMN, LIFR, LIMA1, LIMCH1, LIMS1, LIMS2, LITAF, LMCD1, LMO2, LMO3, LMOD1, LOX, LOXL1, LPAR1, LPCAT2, LPP, LRATD1, LRIG1, LRP1, LRP10, LRP3, LRP6, LRPAP1, LRRC32, LRRC8A, LRRC8C, LRRFIP1, LRRN4CL, LSM7, LSP1, LSR, LTBP1, LTBP2, LTBP3, LTBP4, LTC4S, LUM, LUZP1, MAF, MAFB, MAGED2, MAML1, MAML2, MAN1A1, MAP1A, MAP1B, MAP3K11, MAP4, MAP4K3, MAP7D1, MAP9, MAPK10, MAPK3, MAPRE2, MARCKSL1, MAST4, MATN2, MCL1, MCTP1, MDFIC, MDK, MECOM, MEF2A, MEF2C, MEIS2, MEOX1, MET, MFAP2, MFAP4, MFAP5, MFGE8, MGAT1, MGLL, MGP, MGST1, MGST2, MIB1, MIDN, MINDY4, MITF, MLEC, MLLT3, MME, MMP14, MMP15, MMP2, MMP28, MMRN1, MMRN2, MOB2, MPHOSPH8, MPZL1, MRC2, MRGPRF, MRPL33, MRPS6, MRTFB, MSI2, MSL3, MSN, MSRB3, MSX1, MT-ND2, MT1E, MT1M, MT2A, MTCH1, MTDH, MTURN, MTUS1, MX1, MXRA5, MXRA7, MXRA8, MYADM, MYCBP2, MYCT1, MYH11, MYH9, MYL12A, MYL12B, MYL9, MYLIP, MYLK, MYO1C, MYO5A, MYO5C, MYO6, MYOC, MYOF, NAV1, NBL1, NCK1, NCKAP1, NDFIP1, NDN, NDRG2, NDUFA13, NDUFS4, NEBL, NEDD9, NEGR1, NENF, NES, NET1, NEXN, NFAT5, NFIB, NFIC, NFIX, NFYB, NHERF2, NHSL2, NIBAN1, NICOL1, NIN, NKTR, NNMT, NOP53, NOS1AP, NOSTRIN, NOTCH2, NOTCH3, NOTCH4, NOVA1, NPC2, NPDC1, NPEPPS, NPNT, NPTN, NPTXR, NR2F1, NR2F2, NR3C1, NR4A1, NR4A2, NR5A2, NRGN, NRN1, NRP1, NRP2, NSG1, NT5C, NTRK2, NUDT14, NUDT4, NUMBL, NUPR1, NXN, OAF, OAT, OAZ1, OBI1, OCIAD2, ODF2L, OGN, OLFM1, OLFML1, OLFML2B, OLFML3, OMD, OPTN, ORAI1, OSBPL1A, OSR1, OSR2, OTULINL, P4HA2, P4HB, PAK2, PALLD, PALMD, PAPPA, PAPSS2, PARD6G, PARP14, PARP9, PAWR, PCDH1, PCDH18, PCDH9, PCMTD1, PCNX1, PCOLCE, PCOLCE2, PCSK5, PCSK7, PCYOX1, PDCD4, PDCD6IP, PDE1A, PDE4DIP, PDE5A, PDGFB, PDGFD, PDGFRA, PDGFRB, PDGFRL, PDIA5, PDK4, PDLIM1, PDLIM2, PDLIM5, PDZD2, PDZRN4, PEBP1, PECAM1, PELI1, PERP, PGF, PGM1, PGRMC2, PHACTR4, PHGDH, PHLDA3, PHLDB1, PI16, PID1, PIK3C2B, PIK3IP1, PIK3R1, PIK3R3, PIM3, PKDCC, PKIG, PKN2, PKN3, PKP4, PLA2G2A, PLA2G5, PLAAT3, PLAC9, PLAT, PLBD1, PLCB1, PLCB4, PLCG2, PLEKHA5, PLEKHH2, PLEKHO1, PLK2, PLLP, PLP2, PLPP1, PLPP2, PLPP3, PLS3, PLSCR4, PLTP, PLVAP, PLXDC1, PLXDC2, PMEPA1, PMM1, PMP22, PMVK, PNP, PODN, PODXL, POGLUT3, POSTN, PPA1, PPDPFL, PPFIBP1, PPIB, PPL, PPP1R14A, PPP1R14B, PPP2R2A, PRCP, PRDM16, PRDX6, PRELP, PREX1, PRKAA1, PRKX, PRMT1, PRNP, PRRC2C, PRRX1, PRRX2, PRSS23, PRXL2A, PRXL2C, PSAP, PSIP1, PSORS1C1, PTEN, PTGDS, PTGER4, PTGES, PTGFRN, PTGS2, PTHLH, PTK2, PTMA, PTMS, PTN, PTOV1, PTP4A2, PTP4A3, PTPN12, PTPN13, PTPN14, PTPRA, PTPRB, PTPRG, PTPRM, PTPRS, PTTG1IP, PYCR2, RAB11A, RAB11B, RAB2A, RAB31, RAB34, RAB38, RAB3IL1, RAC1, RAD21, RAD50, RAI2, RALB, RAMP2, RAMP3, RAP2A, RAPGEF1, RAPGEF2, RAPGEF3, RAPGEF5, RARRES1, RARRES2, RASA4, RASD1, RASGRF2, RASL12, RASSF9, RBFOX2, RBM17, RBM22, RBM38, RBMS1, RBP1, RBP7, RCAN2, RCN3, RECK, RESF1, REST, REV3L, RFTN1, RGCC, RGS10, RGS16, RGS3, RGS5, RHOA, RHOB, RHOBTB3, RHOC, RHOQ, RHOU, RNASE1, RNASE4, RND3, RNF125, RNF144B, RNF19A, RNF213, RNF24, RNH1, ROCK1, RPGR, RPL10, RPL10A, RPL12, RPL13, RPL26, RPL29, RPL3, RPL32, RPL34, RPL36A, RPL5, RPL7, RPL7A, RPL8, RPLP0, RPLP1, RPS10, RPS12, RPS17, RPS18, RPS19, RPS2, RPS23, RPS24, RPS28, RPS3, RPS3A, RPS4X, RPS5, RPS6, RPS6KA5, RPS7, RPS8, RPS9, RRAS, RSAD2, RSPO1, RTL8C, RTN4, RUFY3, RUNDC3B, S100A10, S100A11, S100A13, S100A4, S100A6, S1PR1, S1PR3, SAMHD1, SASH1, SAT1, SAV1, SCARA3, SCARA5, SCD5, SCN11A, SCN1B, SCPEP1, SDC2, SDCBP, SDF4, SEC11C, SEC14L1, SEC14L2, SEC31A, SELENOM, SELENON, SELENOP, SELENOW, SELP, SEMA3G, SENP7, SEPTIN1, SEPTIN6, SEPTIN7, SEPTIN9, SERPINB1, SERPINB6, SERPINE2, SERPINF1, SERPING1, SERTAD1, SESTD1, SETBP1, SF3B1, SF3B2, SFRP1, SFRP2, SFRP4, SGCB, SGCE, SGIP1, SH3BGRL3, SH3BP4, SH3D19, SH3GLB1, SH3KBP1, SHC1, SHE, SHOC2, SHROOM4, SIRAL2, SIX1, SKIL, SKP1, SLC12A2, SLC16A14, SLC25A37, SLC2A1, SLC2A3, SLC39A10, SLC39A6, SLC3A2, SLC48A1, SLC60A1, SLC8A1, SLCO2A1, SLCO2B1, SLFN5, SLIT2, SLIT3, SLITRK4, SLK, SLPI, SMAD1, SMARCA2, SMARCA5, SMC4, SMCHD1, SMIM10, SMOC1, SNCA, SNCG, SNRK, SNTB2, SNX21, SNX6, SNX9, SOBP, SOCS1, SOD2, SOD3, SORBS2, SORT1, SOS1, SOX13, SOX17, SOX18, SOX4, SP100, SPAG9, SPARC, SPARCL1, SPATA6, SPATS2L, SPECC1, SPEN, SPHK1, SPINT2, SPOCK1, SPON2, SPRY1, SPRY2, SPTAN1, SQSTM1, SRGN, SRP14, SRPX, SRRM1, SRRM2, SSC5D, SSPN, SSR2, SSTR1, ST3GAL4, ST6GAL1, ST8SIA6, STAB1, STARD9, STC1, STING1, STK24, STK38L, STMN1, STOM, STXBP6, SULF1, SULF2, SULT1A1, SUN1, SUN2, SVEP1, SWAP70, SYNE1, SYNE2, SYNGR1, SYNGR2, SYNJ2, SYNPO2, SYT1, SYT11, TACC1, TACR1, TAGLN, TAGLN2, TAOK2, TAX1BP1, TBC1D1, TBX1, TBX2, TBX3, TCEA1, TCF4, TCF7L2, TCIM, TCN2, TECPR1, TEK, TENT5A, TES, TESC, TFF3, TFPI, TGFB1I1, TGM2, TGOLN2, THBD, THBS1, THBS2, THRA, THSD4, THSD7A, THY1, TIE1, TIMP1, TIMP2, TIMP3, TJP1, TJP2, TLE5, TLL1, TLN1, TLN2, TM4SF1, TM4SF18, TM6SF1, TMC3, TMED3, TMEM100, TMEM120A, TMEM176A, TMEM176B, TMEM178A, TMEM273, TMEM45A, TMEM47, TMEM88, TMEM98, TMOD1, TMOD3, TMSB10, TMSB4X, TMTC1, TMX4, TNFAIP2, TNFAIP3, TNFAIP6, TNFRSF1B, TNFSF10, TNNT3, TNS1, TNXB, TOX2, TP53I11, TPD52L1, TPM1, TPM2, TPPP3, TPST1, TPT1, TRIM47, TRIO, TRPS1, TSC22D1, TSC22D3, TSHZ2, TSKU, TSPAN13, TSPAN18, TSPAN2, TSPAN5, TSPAN8, TTC3, TTLL7, TUBA1A, TUBA1C, TUBA4A, TWIST1, TWIST2, TXNIP, UACA, UAP1, UBE2B, UBE2G2, UBE2H, UCHL1, UGP2, ULK1, USHBP1, USP34, USP48, USP53, USP54, UTRN, VAMP5, VASH1, VASN, VCAN, VCL, VEGFB, VEGFC, VGLL3, VIT, VMP1, VPS13C, VPS13D, VPS4B, VSIR, VWA1, VWF, WASF2, WASHC3, WDFY3, WFS1, WLS, WNK1, WNT4, WWC2, WWTR1, XAF1, XG, XPR1, YWHAH, YWHAQ, ZBTB38, ZC2HC1A, ZC3HAV1, ZCCHC24, ZDHHC20, ZEB1, ZEB2, ZFHX3, ZFHX4, ZFP36, ZFP36L1, ZFP36L2, ZFYVE21, ZNF106, ZNF358, ZNF385D, ZNF503, ZNF703, ZNF704

Column: 41467_2022_31950_MOESM8_ESM.xlsx-Vessel_ECDMED_DEGs-Unnamed_0
Caption: the result in Supplementary Fig. 3d, Supplementary Fig. 4b, c, g, j, Supplementary Fig. **5**  Supplementary Dataset 5
Genes (793): ABCB1, ABI3, ABI3BP, ABL2, ABLIM3, ABTB1, ACACB, ACE, ACKR1, ACTA2, ACTB, ACTG1, ACTG2, ACTN1, ACTN4, ACVRL1, ADAM15, ADAMTS1, ADAMTS6, ADAMTS9, ADCY4, ADGRL4, ADRA2C, AFAP1L1, AFAP1L2, AFDN, AGPAT2, AGRN, AHNAK, AKAP13, AKR1C1, AKR1C3, AKT3, ALG5, ANAPC16, ANKRD13A, ANKRD29, ANXA1, ANXA2, AP1S2, APOD, APOE, APOLD1, AQP1, AQP3, ARF4, ARFGEF1, ARHGAP23, ARHGDIA, ARID5A, ARID5B, ARL4A, ARPC1B, ARPC2, ARRDC3, ASS1, ATOH8, ATP1A1, ATP1B3, ATP6V0B, ATP8A1, B4GALT1, BAG3, BAZ2B, BBX, BCR, BGN, BHLHE40, BMP6, BMPR2, BNIP3L, BOK, BRD10, BRD3, BST2, BTN3A1, BTN3A2, BZW1, C11orf24, C11orf96, C17orf58, C1orf115, C1orf21, C2CD4B, CALCOCO2, CALD1, CALM1, CALM2, CAP1, CAPRIN2, CARD16, CARHSP1, CAST, CAV2, CAVIN1, CAVIN2, CBX6, CCL14, CCL2, CCN1, CCN2, CCND1, CCT2, CCT5, CD151, CD40, CD44, CD55, CD58, CD59, CD63, CD74, CD81, CD9, CD93, CD99, CDC37, CDH13, CDKN1A, CDKN1C, CEBPD, CENPC, CEP68, CFH, CFL1, CGNL1, CHLSN, CHRM3, CHSY1, CKB, CLDN10, CLDN5, CLEC2B, CLIC1, CLIC4, CLK1, CLTB, CLU, CNN1, COA4, COL1A2, COL21A1, COL4A1, COL4A2, COL6A3, COL8A1, CP, CPM, CREB5, CREBRF, CREM, CRIM1, CRIP1, CRYAB, CSGALNACT1, CSPP1, CSRNP1, CSRP1, CSTB, CTCF, CTSC, CTTNBP2NL, CX3CL1, CXCL12, CXCL2, CXXC5, CYBRD1, CYCS, CYYR1, DACH1, DCN, DDAH2, DDIT4, DDX17, DDX21, DDX39A, DES, DHH, DHRS3, DIXDC1, DLC1, DLL4, DPT, DSG2, DSTN, DUS1L, DUSP1, DUSP23, DYNLL1, DYNLRB1, ECRG4, EDN1, EDNRB, EEA1, EEF2K, EFCAB14, EFEMP1, EFNA1, EFNB2, EGFL7, EGLN3, EGR1, EHBP1L1, EIF1, EIF3I, EIF4A1, ELF1, ELK3, ELN, EMP1, EMP3, ENG, ENO1, ENPP2, ENY2, ERAP2, ESAM, EVA1C, EVL, EXT1, FABP4, FABP5, FADS3, FAM107A, FAM110D, FAM124B, FAM13A, FAM20A, FAM89A, FAM89B, FAXDC2, FBLIM1, FBLN5, FGF2, FGL2, FGR, FILIP1, FILIP1L, FKBP2, FKBP5, FKBP9, FLNA, FLNB, FN1, FNIP2, FOS, FOSL2, FOXC1, FOXN3, FRMD4A, FRMD4B, FSTL1, FURIN, FXYD5, GABARAP, GADD45A, GADD45B, GALNT15, GAPDH, GASK1B, GBE1, GBP4, GCC2, GCHFR, GFOD1, GIMAP1, GIMAP4, GIMAP7, GIMAP8, GIPC2, GIT2, GJA4, GLG1, GLUD1, GMNN, GNA11, GNAQ, GNG11, GNG12, GOSR2, GPBP1, GPIHBP1, GPR146, GPR4, GPRC5A, GPRIN3, GSTO1, GUCY1A1, H3-3A, H3-3B, H4C3, HABP4, HBA2, HBB, HBEGF, HCFC1R1, HERC5, HES4, HEXIM1, HEY2, HHEX, HIF3A, HIPK3, HLA-A, HLA-B, HLA-C, HLA-DPA1, HLA-DQB1, HLA-DRB1, HLA-DRB5, HMOX2, HNRNPA0, HNRNPA2B1, HNRNPDL, HOXA9, HOXB7, HOXD9, HPRT1, HRH1, HSD17B12, HSP90AA1, HSPA8, HSPB1, HSPE1, HSPG2, HTR4, HYAL2, ID1, ID3, ID4, IER2, IFI27, IFI44L, IFIT3, IFITM1, IFITM2, IFITM3, IGF2, IGFBP2, IGFBP3, IGFBP4, IGFBP5, IGFBP7, IL27RA, IL33, IL3RA, IMPDH1, INHBB, INKA1, INSR, IRF1, IRF2, ISG15, ITM2A, ITPR2, ITPRIP, JADE1, JAG1, JAG2, JCAD, JUN, JUNB, KAT2B, KCNK15, KCNN3, KDELR2, KLF10, KLF3, KLF4, KLF9, KMT2A, KPNA2, KRT19, LAMC1, LAP3, LBR, LCN6, LDB2, LDHA, LDLR, LEPROTL1, LGALS3, LGALS8, LGALS9, LIMS2, LMCD1, LMNA, LMO2, LOXL2, LRRC8A, LSM14A, LSR, LTBP4, MAFB, MAFF, MALL, MAP1B, MAP1LC3B, MAP3K3, MAPKAPK2, MAPRE1, MARCKS, MAT2A, MBNL1, MCAM, MCL1, MCTP1, MEDAG, MEF2A, MEF2C, MEX3C, MGLL, MGP, MIA3, MIDN, MINDY4, MLF2, MMP15, MPHOSPH8, MPZL2, MRPL33, MRPS6, MSL3, MSN, MSX1, MT-ATP6, MT-CO1, MT-CO2, MT-CO3, MT-CYB, MT-ND1, MT-ND2, MT-ND3, MT-ND4, MT2A, MTDH, MTUS1, MYADM, MYC, MYCBP2, MYH11, MYH9, MYL12A, MYL12B, MYL6, MYL9, MYLK, MYO10, MYO5C, MYRIP, NAA38, NAMPT, NANS, NCOR1, NDUFB1, NDUFB8, NDUFC1, NDUFS5, NDUFV2, NECTIN2, NEDD9, NES, NET1, NEXN, NFATC2, NFIB, NFIX, NFKBIA, NFKBIZ, NHERF2, NIBAN2, NIN, NME1, NNMT, NOP10, NOS3, NOTCH4, NPDC1, NPR3, NR1D2, NR2F2, NR4A1, NR4A2, NRBF2, NRN1, NRP1, NRP2, NSD3, NTRK2, NUDT4, NUMA1, NUMB, OCIAD2, OMD, OSMR, PAK2, PALLD, PALMD, PARK7, PCDH1, PCMTD1, PCNX4, PDCD4, PDCD5, PDGFD, PDLIM1, PDLIM3, PDLIM4, PDLIM5, PDLIM7, PEAR1, PER1, PERP, PET100, PFN1, PGF, PGK1, PGM2L1, PHACTR2, PHB2, PHF20, PHF3, PHIP, PI16, PICALM, PIK3C2B, PIK3IP1, PIK3R3, PIM1, PITPNC1, PKM, PKN2, PLAUR, PLCB4, PLCG2, PLEC, PLK2, PLK3, PLLP, PLP2, PLPP1, PLS3, PLSCR1, PLXDC2, PLXNA2, PNP, PNRC1, POMP, PPP1CB, PPP1R14A, PPP1R14B, PPP2CB, PPP2R5A, PPP3CA, PRDX1, PRELID1, PRKD3, PRR7, PRSS23, PSENEN, PSMB9, PSMC1, PSMD8, PTGDS, PTGIS, PTMA, PTMS, PTP4A3, PTPRA, PTPRB, PTPRJ, PXDC1, R3HDM2, RAI14, RALB, RAMP3, RAN, RAP1B, RAPGEF5, RASD1, RASL10A, RBM22, RBM38, RBM43, RBM6, RC3H1, REEP5, RESF1, REXO2, RFC1, RGCC, RHEB, RHOB, RHOC, RNF125, RNF152, RNF213, RNH1, ROBO4, RPL23, RPL27A, RPL30, RPL34, RPL37, RPL37A, RPL38, RPL39, RPL41, RPL7, RPL8, RPLP2, RPS15A, RPS21, RPS27, RPS28, RPS29, RPS6KA5, RRAS, RRBP1, RSRP1, RTL8C, RTN4, RTRAF, RUNDC3B, RUNX1T1, S100A11, S1PR1, SAMD4A, SAT1, SCAPER, SCNN1B, SCX, SCYL2, SELENOM, SELENOW, SEMA3F, SEMA3G, SENP7, SERPINE1, SERTAD1, SESN3, SF3B2, SGK1, SH3BGRL3, SHE, SHISA5, SHROOM4, SKAP2, SKIL, SLC12A2, SLC25A25, SLC25A4, SLC25A5, SLC2A3, SLC39A14, SLC5A3, SLCO2A1, SLCO4A1, SMAD1, SMAD3, SMAD6, SMARCC2, SMARCE1, SMCHD1, SMIM12, SNRPB, SNU13, SOCS3, SOX18, SPARC, SPARCL1, SPATA13, SPINT2, SPOCK1, SPRY1, SRGN, SRM, SRRM1, SRSF2, SRSF3, SRSF5, SSUH2, ST6GAL1, ST6GALNAC4, ST8SIA6, STAT3, STIM2, STMP1, STOM, STX16, SUCO, SULF1, SULF2, SYBU, SYNE2, SYNPO, SYT1, TAGLN, TAGLN2, TCERG1, TCF4, TCIM, TECPR1, TES, TFF3, TFPI, TGFB1, TGFBR2, TGM2, THBD, THBS1, THEM6, THSD7A, TIMM10, TIMP1, TINAGL1, TJP1, TKT, TLK1, TM4SF1, TMBIM1, TMBIM4, TMC7, TMEM106B, TMEM165, TMEM178A, TMEM273, TMOD3, TMSB10, TMT1A, TNFRSF12A, TNFSF10, TNKS2, TNRC6B, TNRC6C, TPM1, TPM2, TPM4, TRIM56, TSC22D1, TSHZ1, TSHZ2, TTC3, TUBA1A, TUBA1B, TUBA1C, TUBB2A, TUBB4B, TUBB6, TXN, TXNIP, UAP1, UBE2D3, UBE2J1, UBN2, UGCG, UHRF2, UPF2, UQCRFS1, USP53, USP8, UTRN, VAPA, VCL, VEGFC, VPS13C, VSIR, VWA1, WARS1, WASF2, WBP4, WDR1, WDR82, WEE1, WNK1, WNT4, WSB1, XAF1, XPC, YPEL2, YPEL3, YPEL5, YWHAG, YWHAH, ZC3H6, ZC3HAV1, ZFP36, ZFP36L1, ZFP36L2, ZFYVE21, ZNF148, ZNF704, ZYX

Column: 41467_2022_31950_MOESM8_ESM.xlsx-Vessel_EC_non-DM_DEGs-Unnamed_0
Caption: the result in Supplementary Fig. 3d, Supplementary Fig. 4b, c, g, j, Supplementary Fig. **5**  Supplementary Dataset 5
Genes (518): ABL2, ACTA2, ACTB, ACTG1, ACTN4, ADAMTS1, ADAMTS4, ADAMTS6, ADAMTS9, ADIRF, ADRA2C, AFDN, AHNAK, AIF1L, AKAP12, AKT3, ANAPC5, ANK1, ANKRD29, ANXA1, AP1S2, APOD, APOLD1, AQP1, ARF6, ARFGEF1, ARHGAP24, ARHGAP29, ARID5A, ARID5B, ARL4A, ARPC5L, ARRDC3, ATF3, ATP1A1, ATP1B3, B3GNT5, BAG3, BAZ2B, BHLHE40, BIRC3, BLCAP, BMPR2, BST2, BTG3, BTN3A2, C11orf96, C1orf21, C2CD4B, CALCOCO2, CALD1, CALM2, CAST, CAV1, CAV2, CCDC25, CCDC50, CCL14, CCL2, CCN1, CCN2, CCND1, CCNL1, CCNL2, CD44, CD74, CD81, CD9, CDC42BPB, CDC42EP3, CDH13, CDKN1A, CEBPB, CEBPD, CENPC, CEP170, CFH, CFL1, CGNL1, CHRM3, CHSY1, CITED4, CLDN5, CLEC14A, CLIC4, CLK1, CLU, CNN1, COL6A3, COX17, CPEB4, CPNE1, CPNE3, CREB5, CRIP1, CRYAB, CRYBG3, CSGALNACT1, CSRNP1, CSRP1, CTCF, CTNNB1, CTSZ, CTTNBP2NL, CX3CL1, CXCL2, CYCS, CYYR1, DCUN1D3, DDIT4, DDX21, DDX42, DDX5, DKK3, DLC1, DLL4, DNAJA1, DNTTIP2, DOCK4, DPH3, DPT, DSG2, DSTN, DUSP1, DUSP5, DYNLL1, EDN1, EDNRB, EFNA1, EFNB2, EGFL7, EGLN3, EGR1, EGR3, EIF1, EIF3I, EIF4A1, ELK3, ELN, ELOC, EMP1, EMP3, ENPP2, EPC1, ETS2, FABP4, FABP5, FAM107A, FAM110D, FAM124B, FEM1C, FHL1, FILIP1, FILIP1L, FKBP5, FLNA, FNBP4, FNIP2, FOSB, FOSL1, FOSL2, FOXO3, FRZB, FTL, GADD45A, GADD45B, GADD45G, GALNT15, GAPDH, GASK1B, GCHFR, GFOD1, GIMAP1, GIMAP4, GIMAP7, GIMAP8, GJA4, GLUL, GON4L, GPR146, GPR4, GPRIN3, GUCY1A1, H3-3A, H3-3B, H4C3, HAPSTR1, HBEGF, HELZ2, HES1, HEY2, HHEX, HIF3A, HLA-A, HLA-B, HLA-C, HLA-DRB1, HLA-DRB5, HLA-E, HLA-F, HNRNPF, HOXA9, HOXD9, HSD17B12, HSP90AA1, HSPA1B, HSPB1, HUWE1, HYAL2, ICAM1, ID1, IER2, IER3, IER5, IFI27, IFI44L, IFI6, IFIT1, IFIT2, IFIT3, IFITM1, IFITM3, IGF2, IGFBP3, IGFBP4, IGFBP7, IL32, IL33, INHBB, INSIG1, IRF1, IRF2, IRF2BPL, IRF7, ISG15, ITGA6, ITGB5, ITM2A, ITPKC, ITPR2, ITPRIP, JMJD1C, JUN, JUNB, JUND, KLF10, KLF4, KLF9, KPNA2, KRT19, LAMC1, LBR, LDB2, LDLR, LGALS3, LIMA1, LIPA, LMCD1, LMNA, LMO2, LTC4S, LYST, MACF1, MAFB, MAFF, MAP1B, MAP1LC3B, MAP3K1, MAP3K8, MAP4, MARCKS, MAT2A, MBTPS1, MCL1, MCTP1, MECOM, METRNL, MEX3C, MGLL, MGP, MIA3, MIDN, MINDY4, MIS18BP1, MMP2, MMRN1, MRFAP1, MRPL33, MRTFB, MSX1, MT-ATP6, MT-CO1, MT-CO2, MT-CO3, MT-CYB, MT-ND1, MT-ND2, MT-ND3, MT-ND4, MT-ND4L, MT-ND5, MT1A, MT1E, MT1M, MT1X, MT2A, MX1, MX2, MYADM, MYC, MYH11, MYL12B, MYL6, MYL9, MYO10, MYO5A, MYO5C, MYOF, NAMPT, NDUFS5, NECTIN2, NEDD9, NES, NET1, NFATC2, NFIL3, NFKBIA, NFKBIZ, NHERF2, NIN, NOP53, NOTCH4, NR2F2, NR4A1, NRGN, NRP2, NSD3, NUDT14, NUDT4, NUMA1, NUPR1, OAS3, PALLD, PAPSS2, PCNX1, PDGFD, PDK4, PDLIM1, PDLIM5, PDLIM7, PELI1, PER1, PERP, PFN1, PGM2L1, PGRMC1, PHACTR2, PHF20, PHIP, PHLDA1, PI16, PIGT, PIK3IP1, PIM1, PLAT, PLAUR, PLK2, PLLP, PLN, PLPP1, PLPP2, PLPP3, PLSCR4, PLVAP, PLXDC2, PNP, PNRC1, POLE4, POMP, POSTN, PPP1CB, PPP1R14A, PRDM1, PROCR, PSMB9, PTGDS, PTGS2, PTMA, PTP4A2, PTPRM, PXDC1, RALB, RAMP2, RAN, RAPGEF5, RDX, RERGL, RESF1, RGCC, RGS5, RHOB, RHOC, RPS2, RPS21, RPS9, RSAD2, RSRP1, RTN4, RUNDC3B, S100A4, S1PR1, SCNN1B, SELENOW, SEMA3G, SENP7, SERPINE1, SERPINH1, SERTAD1, SERTAD3, SESN3, SGK1, SH3BGRL3, SHISA5, SKIL, SLC25A25, SLC2A3, SLC6A6, SMAD1, SOCS2, SOCS3, SOX17, SOX18, SPARC, SPARCL1, SPOCK1, SPRY1, SRGN, SRP14, SRPRA, SRSF3, SRSF5, SRSF7, SSR4, STC1, STMN1, STOM, STX11, STX12, SULF2, SYNE2, SYNPO, TAF7, TAGLN, TBX3, TCEAL4, TCIM, TCN2, TES, TFF3, TGFBR2, THBD, THBS1, THSD4, THSD7A, TIMP1, TIPARP, TJP1, TM4SF1, TMEM273, TMOD3, TMSB10, TMSB4X, TNFRSF10D, TNFRSF12A, TNFSF10, TOPORS, TPM1, TPM2, TPM4, TRIB1, TRIM8, TSC22D1, TSC22D2, TTC3, TUBA1A, TUBA1B, TUBA1C, TUBB4B, TUSC1, UBALD2, UBC, UBE2D3, UBE2J1, UBN1, UGCG, URI1, USP46, USP48, USP53, UTRN, VAPA, VEGFC, VPS13C, VPS4B, WARS1, WEE1, WNT4, YBX3, YPEL2, YWHAH, YWHAQ, ZBTB16, ZEB1, ZFAND5, ZFP36, ZFP36L1, ZNF808, ZYX

Column: 41467_2022_31950_MOESM8_ESM.xlsx-PC_DMED_DEGs-Unnamed_0
Caption: the result in Supplementary Fig. 3d, Supplementary Fig. 4b, c, g, j, Supplementary Fig. **5**  Supplementary Dataset 5
Genes (599): ABCC9, ABI3BP, ABRAXAS1, ACTA2, ACTB, ACTC1, ACTG2, ACTN1, ACTR3, ACVRL1, ADAM22, ADAMTS1, ADAMTS4, ADGRA2, ADGRF5, ADGRL2, ADIRF, ADRA2C, AEBP1, AK3, AKAP12, AKR1A1, AKR1C2, ALDH2, ALKAL2, AMD1, ANGPTL4, ANXA1, ANXA2, AOC3, APLP2, APOD, APOE, AQP1, ARGLU1, ARHGAP29, ARHGDIB, ARID5B, ARL4D, ARL5B, ATF3, ATF4, ATP1B3, ATP2A2, ATP5F1B, ATP5MC3, AVPR1A, B2M, BAG3, BCL2, BCL3, BCL6, BEX4, BRD2, BTG1, BTG2, BTN3A2, BZW1, C11orf96, C12orf57, C1QTNF1, C1orf54, C3orf70, CA3, CA4, CALM1, CALM3, CAP2, CASQ2, CAV2, CCDC3, CCDC71L, CCDC85B, CCL19, CCL2, CCL21, CCL26, CCL8, CCN1, CCN2, CCND1, CCND2, CCNL1, CD151, CD44, CD74, CDC37L1, CDKN1A, CDKN1C, CEBPB, CEBPD, CELF2, CETN2, CFL1, CH25H, CHCHD10, CITED2, CKB, CLIC4, CLIC5, CLMN, CLSTN2, CNN1, CNPY2, COL1A1, COL4A6, COL5A3, COL6A2, COL6A3, COLEC11, COMMD6, COX6C, COX7B, COXFA4, CPE, CPED1, CPM, CREM, CRIP1, CRISPLD2, CRLF1, CRYAB, CSGALNACT1, CSNK1D, CSRNP1, CSRP1, CST3, CX3CL1, CYBA, CYCS, DDX21, DDX5, DEPP1, DES, DHRS3, DKK3, DLX5, DLX6, DNAJA1, DNAJB1, DNAJB4, DPT, DPY19L2, DSTN, DUSP1, DUSP3, DYNLL1, EBF1, ECM2, ECRG4, EDIL3, EDNRA, EEF1B2, EEF1D, EFEMP1, EGR1, EGR3, EIF1, EIF3E, EIF4G2, ELOC, EMILIN1, EMP1, EMP3, ENPP5, EPAS1, EPB41L2, EPHB6, ERAP2, ERF, ESYT2, F8, FABP4, FABP5, FAM120AOS, FAM13A, FAM13C, FAM153A, FBLN1, FERMT2, FGF7, FGFR1, FHL2, FILIP1, FILIP1L, FKBP5, FLNA, FLNC, FNBP4, FOS, FOSB, FOXC2, FOXS1, FRZB, FST, FSTL1, FXYD5, FXYD6, GABARAPL1, GADD45B, GADD45G, GATAD1, GEM, GGT5, GLUL, GNAI2, GPBP1, GSC, GSN, H1-10, H2AX, H2AZ1, HACD1, HBA2, HBB, HES1, HGF, HIC1, HIF1A, HIGD1A, HLA-A, HLA-DRA, HNRNPA0, HNRNPA1, HNRNPAB, HSD17B6, HSP90AA1, HSPA1A, HSPA1B, HSPA8, HSPB1, HSPB2, HSPB6, HSPB8, ID1, ID2, ID3, ID4, IER2, IER3, IER5L, IFI27L2, IFITM1, IFRD1, IGF1, IGFBP2, IGFBP3, IGFBP4, IGFBP5, IGFBP7, IL32, IL6, INTS6, IRF1, ISL1, ISYNA1, ITGA8, ITGB1, ITIH3, ITM2C, ITPR1, JUN, JUNB, JUND, KANSL1, KCNAB1, KCNJ8, KCNMA1, KCNMB1, KIF5B, KLF10, KLF2, KLF4, KLF5, KLF9, KRTCAP2, LDHA, LGI4, LHFPL6, LIMS2, LMNA, LMO4, LMOD1, LOXL1, LSP1, LTBP1, LUM, LY6E, MAFF, MAOB, MAP1B, MAP4K4, MAP7D3, MARCKSL1, MAT2A, MATN2, MCAM, MCL1, MDM4, MGP, MICAL1, MICOS10, MIDN, MIF, MORF4L1, MRGPRF, MSRB3, MSX1, MT-ATP6, MT-CO3, MT-CYB, MT-ND1, MT-ND2, MT-ND3, MT-ND4, MT-ND4L, MT-ND5, MT1A, MT1E, MT1F, MT1M, MT1X, MT2A, MTCH1, MTHFD2, MTPN, MXRA7, MYADM, MYC, MYH11, MYL6, MYL9, MYLK, MYO1B, MYOC, MYOCD, N4BP2L2, NACA, NAMPT, NCKAP5, NCS1, NDRG2, NDUFA13, NDUFB1, NDUFS5, NDUFS8, NES, NET1, NEXN, NFE2L2, NFIL3, NFKBIA, NFKBIZ, NHERF2, NIBAN1, NIPSNAP2, NME4, NNMT, NOP53, NPNT, NR2F2, NR4A1, NR4A2, NR4A3, NRP1, NTRK2, NTRK3, NXN, OAF, ODC1, OSER1, OSR2, PALLD, PBX1, PBXIP1, PCDH7, PCOLCE, PDE4D, PDGFRB, PDGFRL, PDK4, PDLIM1, PDLIM3, PDLIM5, PDLIM7, PDZRN4, PER1, PER2, PER3, PFDN5, PFN1, PHACTR2, PHLDA1, PHLDB1, PI15, PJA2, PLAC9, PLCG2, PLEKHA4, PLEKHH2, PLEKHH3, PLN, PLPP1, PLPP3, PLTP, PLXND1, PNRC1, PNRC2, PODN, PPDPFL, PPP1R10, PPP1R12A, PPP1R12B, PPP1R14A, PPP1R15A, PPP1R15B, PPP1R1A, PRUNE2, PSAP, PTEN, PTGDS, PTP4A3, R3HDM2, RACK1, RAMP1, RAMP2, RASD1, RASL11A, RASL12, RBBP6, RBM8A, RBPMS, REM1, RERGL, REV3L, RGCC, RGS10, RGS16, RGS2, RGS7BP, RHEB, RHOB, RHOQ, RND3, ROCK1, RPL11, RPL12, RPL13A, RPL18A, RPL22, RPL23, RPL26, RPL27A, RPL28, RPL30, RPL31, RPL32, RPL34, RPL35, RPL35A, RPL36, RPL36A, RPL36AL, RPL37, RPL37A, RPL38, RPL39, RPL41, RPLP1, RPS10, RPS12, RPS13, RPS15, RPS15A, RPS17, RPS19, RPS20, RPS21, RPS23, RPS24, RPS26, RPS27, RPS27A, RPS28, RPS3A, RPS4X, RPS6, RPS9, RRAD, RUNX1T1, S100A10, S100A13, S100A4, S100A6, SAT1, SBDS, SBSPON, SCRG1, SELENOK, SELENOM, SELENOP, SERPINF1, SERTAD1, SGCA, SH3BP5, SHPRH, SIRAL2, SLC12A2, SLC25A25, SLC25A4, SLC2A3, SLC38A1, SLC40A1, SLC8A1, SLMAP, SMOC1, SMTN, SNCG, SNRNP70, SOCS3, SOD2, SORBS1, SORBS2, SORBS3, SORT1, SPARCL1, SPEG, SPPL2A, SRRM1, SRSF7, SSR3, STAT3, STEAP4, STOM, SULF1, SULF2, SVIL, SYNDIG1, SYNM, SYNPO2, TAGLN, TAGLN2, TCEAL1, TCEAL2, TCEAL3, TCEAL4, TCEAL9, TFPI, TGFBI, THBS1, THY1, TIMM10, TIMP1, TINAGL1, TIPARP, TLN1, TMEM176A, TMEM176B, TMEM35A, TMEM47, TMOD1, TMSB10, TMSB4X, TNS2, TNXB, TOB1, TOR1AIP1, TPM1, TPM2, TSPAN2, TUBA1A, TUBB2A, TUBB4B, TXN, TXNRD1, TYMP, UBB, UBC, UBE2H, UBE2S, UGCG, UQCRC1, VCL, WASL, WBP4, WDR1, WFDC2, YBX3, YWHAG, ZC3HAV1, ZDHHC14, ZEB2, ZFAND5, ZFP36, ZFP36L2, ZFYVE21, ZNF331, ZNF385D, ZNF395
